Paper: PMC12339024
Gene lists read by software from the paper's tables and supplementary files (Rummagene). Names were converted to human gene symbols, whatever the organism studied; row order is not kept.

Column: aging-17-206288-s004.docx-0-; aging-17-206288-s004.docx-1-; aging-17-206288-s004.docx-2-; aging-17-206288-s004.docx-3-; aging-17-206288-s004.docx-4-; and 1 more
Genes (7): SPINT1, IL1RN, MMP9, CST7, FCAR, CD55, GDF11
